Paper: PMC6452747
Source: Rummagene, which extracts columns of genes from supplementary tables. Genes are given as human symbols even where the study used another organism, and not in the table's order.

Column: pnas.1814700116.sd05.xlsx-Active_binding-Unnamed_1
Genes (406): ALX3, AR, ASCL1, ATF4, ATF7, BACH2, BARHL2, BARX1, BATF3, BCL6B, BHLHE22, BHLHE23, BHLHE40, BHLHE41, BSX, CDX1, CDX2, CEBPA, CEBPB, CEBPD, CEBPE, CEBPG, CENPB, CLOCK, CREB1, CREB3, CREB3L1, CTCF, CTCFL, CUX1, CUX2, DBP, DLX6, DMRT3, DUX4, DUXA, E2F1, E2F2, E2F3, E2F4, E2F6, E2F7, E2F8, EBF1, EGR1, EGR2, EGR3, EGR4, EHF, ELF1, ELF3, ELF4, ELF5, ELK1, ELK3, ELK4, EMX1, EMX2, EN1, EN2, EOMES, ERF, ERG, ESR1, ESR2, ESRRA, ESRRB, ESX1, ETS1, ETV1, ETV2, ETV3, ETV4, ETV5, ETV6, EVX1, EVX2, FEV, FIGLA, FLI1, FOS, FOSL1, FOSL2, FOXA1, FOXB1, FOXC1, FOXC2, FOXD1, FOXD2, FOXF2, FOXG1, FOXH1, FOXI1, FOXK1, FOXK2, FOXL1, FOXO3, FOXO4, FOXO6, FOXP1, FOXP2, FOXP3, GABPA, GATA2, GATA3, GATA5, GATA6, GBX1, GBX2, GCM1, GCM2, GLI2, GLIS1, GLIS2, GLIS3, GMEB2, GRHL1, GRHL2, GSC, GSC2, GSX1, GSX2, HES5, HES7, HESX1, HEY1, HEY2, HIC2, HIF1A, HINFP, HLF, HMBOX1, HNF1A, HNF1B, HNF4A, HNF4G, HOXA10, HOXA13, HOXA2, HOXA5, HOXB13, HOXB2, HOXB3, HOXC10, HOXC11, HOXC12, HOXC13, HOXD11, HOXD12, HOXD13, HSF1, HSF2, HSF4, ID4, INSM1, IRF1, IRF2, IRF3, IRF4, IRF5, IRF7, IRF8, IRF9, ISL2, ISX, JDP2, JUN, JUNB, JUND, KLF13, KLF14, KLF16, KLF4, KLF5, KLF9, LBX1, LBX2, LEF1, LHX2, LHX6, LHX9, LMX1A, LMX1B, MAFF, MAFG, MAFK, MAX, MEF2A, MEF2B, MEF2C, MEF2D, MEIS1, MEIS2, MEIS3, MEOX1, MEOX2, MGA, MITF, MIXL1, MLX, MLXIPL, MNT, MNX1, MSC, MSX1, MSX2, MTF1, MXI1, MYB, MYBL1, MYBL2, MYC, MYCN, MYF6, MZF1, NEUROD1, NEUROD2, NEUROG2, NFATC2, NFATC3, NFE2, NFE2L2, NFIA, NFIC, NFIL3, NFIX, NFKB1, NFKB2, NFYA, NFYB, NHLH1, NKX2-3, NKX2-8, NKX3-1, NKX3-2, NKX6-1, NKX6-2, NOTO, NR1H4, NR2C2, NR2F1, NR2F2, NR3C1, NR3C2, NR4A1, NR4A2, NRF1, NRL, OLIG1, OLIG2, OLIG3, ONECUT1, ONECUT2, ONECUT3, OTX1, OTX2, PAX1, PAX3, PAX4, PAX5, PAX7, PAX9, PBX1, PBX2, PBX3, PDX1, PHOX2A, PITX3, PKNOX1, PKNOX2, PLAG1, POU1F1, POU2F1, POU2F2, POU3F1, POU3F2, POU3F3, POU3F4, POU4F1, POU4F2, POU4F3, POU5F1, POU5F1B, POU6F1, POU6F2, PPARG, PRDM1, PROP1, PROX1, PRRX1, RARA, RAX, RAX2, RBPJ, REL, RELA, RELB, REST, RFX2, RFX3, RFX4, RFX5, RHOXF1, RORA, RORB, RORC, RREB1, RUNX1, RUNX2, RUNX3, RXRB, RXRG, SCRT1, SCRT2, SHOX, SIX1, SIX2, SMAD3, SNAI2, SOX10, SOX13, SOX15, SOX21, SOX4, SOX8, SOX9, SP1, SP2, SP3, SP4, SP8, SPDEF, SPI1, SPIB, SPIC, SREBF1, SREBF2, SRF, SRY, STAT1, STAT3, TBR1, TBX1, TBX15, TBX19, TBX2, TBX20, TBX21, TBX4, TBX5, TBXT, TCF3, TCF4, TCF7L2, TEAD1, TEAD2, TEAD3, TEAD4, TEF, TFAP2A, TFAP2B, TFAP2C, TFAP4, TFCP2, TFDP1, TFE3, TFEB, TFEC, TGIF1, TGIF2, THAP1, TP53, TP63, TP73, TWIST1, UNCX, USF1, USF2, VAX1, VAX2, VDR, VENTX, VSX1, VSX2, XBP1, YY1, YY2, ZBED1, ZBTB18, ZBTB33, ZBTB7A, ZBTB7B, ZBTB7C, ZEB1, ZIC1, ZIC3, ZIC4, ZNF143, ZNF24, ZNF263, ZNF282, ZNF354C, ZNF384, ZNF410, ZNF740, ZSCAN4

Column: pnas.1814700116.sd05.xlsx-TF_enrichment_hypo-DMRs-Unnamed_1
Genes (9): IRF1, IRF5, NFKB1, NR2C2, NR4A1, RARA, RELA, RELB, STAT1
